Gene lists read by software from the paper's tables and supplementary files (Rummagene). Names were converted to human gene symbols, whatever the organism studied; row order is not kept.

Genes (11): CNTF, IL11, IL27, IL27RA, IL6, IL6R, IL6ST, JAK1, LIF, LIFR, OSM
Column: v1.xml-Table_1-Gene_Name

Genes (7): IL11, IL27RA, IL6, IL6ST, JAK1, LIFR, OSM
Column: v1.xml-Table_2-Hub_Gene

Genes (8): CNTF, IL11, IL27RA, IL6, IL6ST, JAK1, LIFR, OSM
Column: v1.xml-Table_3-Gene; v1.xml-Table_4-Hub_Gene; v1.xml-Table_5-Gene

Paper: PMC13701953
